Source: Rummagene, which extracts columns of genes from supplementary tables. Genes are given as human symbols even where the study used another organism, and not in the table's order.

Genes (29): CTCF RNF43 BRCA1 MYC CCNE1 KMT2D PIK3CA ERBB3 KRAS PTCH1 FBXW7 MCL1 NOTCH3 PIK3R1 CREBBP ESR1 KMT2C JAK1 ARID1A AKT2 BRCA2 TP53 BCOR PTEN FGFR2 ERBB2 PPP2R1A CTNNB1 CDKN2A
Column: v1.xml-Table_3-Unnamed_0

Paper: PMC6941429
